Paper: PMC5789053
Gene lists read by software from the paper's tables and supplementary files (Rummagene). Names were converted to human gene symbols, whatever the organism studied; row order is not kept.

Column: 41598_2018_19951_MOESM1_ESM.doc-0-Gene
Caption: 0.0098 for protein levels, but remained non-significant in ACPA positive RA patients (Supplementary Figure **S1**)  Supplementary Information
Genes (16): CCL19, CCL20, CCL21, CXCL13, ICAM1, IL7, TLR1, TLR2, TLR3, TLR4, TLR5, TLR6, TLR7, TLR8, TLR9, TNFSF13B
